Paper: PMC10024744
Gene lists read by software from the paper's tables and supplementary files (Rummagene). Names were converted to human gene symbols, whatever the organism studied; row order is not kept.

Column: 41598_2023_31438_MOESM1_ESM.xls-SuppTable1_GEP_Matrix-Unnamed_2
Caption: determine the relative proportion of each of the 22 types of invading immune cells (**Supplementary Table 1**)  Supplementary Information
Genes (519): ETV3, DEPDC5, LILRB2, HHEX, RGS1, BLK, CXCR1, RADX, ZNF222, NPAS1, SLC15A3, TNFAIP6, CD8B, CD1C, ANGPT4, NOX3, CD33, IL1B, TYR, PGLYRP1, SEPTIN8, AIM2, FCMR, CD180, BHLHE41, IL7, PAX7, FZD3, CD79A, ADGRE3, ADAMTS3, PVRIG, IFNA10, NPL, CDC25A, CD40LG, FPR1, ZNF286A, NCR3, AMPD1, ZNF442, MEP1A, NLRP3, PRF1, TMEM255A, ELANE, BMP2K, HPSE, IL4R, AQP9, SEPTIN5, IFI44L, CXCL3, APOBEC3G, ORC1, HESX1, CLEC10A, CD160, CD3D, MAST1, C5AR1, FLVCR2, ARHGAP22, MAGEA11, ICOS, LILRA4, TGM5, CD8A, CD19, EPN2, ARRB1, CCL8, MICAL3, QPCT, ADRB2, TREML2, TNFRSF10C, GRAP2, LTC4S, BRAF, DPEP2, IFNG, ACAP1, NFE2, IL7R, PRG2, HAL, NIPSNAP3B, RUBCNL, KIR2DL4, CD6, PLA2G7, ACHE, COLQ, ZNF324, SKAP1, CD1D, CD4, PIK3IP1, ATP8B4, RNASE2, TLR8, DACH1, LTA, MSC, GIPR, RRP9, TRIB2, EGR2, NTN3, PMCH, BFSP1, PDK1, CCL13, DEFA4, SLAMF1, RNASE6, ZBTB10, RCAN3, NMBR, BTNL8, FZD2, TRAF4, CHST7, IL5, GNG7, ZFP36L2, IL33R, CXCL10, CCR5, ANKRD55, CTSW, TNFRSF13B, MANEA, CD40, IGSF6, PLEKHG3, LTB, GZMM, FOSB, ZBTB32, ADGRE2, GALR1, CD96, TRPM4, CCL5, FRMD4A, LY86, LST1, PCDHA5, FCGR3B, APOL6, IL1A, HLA-DQA1, FOXP3, CD72, MBL2, DSC1, MARCHF3, P2RY2, TMEM156, TREM1, MGAM, HIC1, DGKA, RASGRP3, TRPM6, MAP9, ADGRE1, ABCB4, CYP27A1, CD68, PPFIBP1, IRAG2, GZMA, CD1B, MS4A2, IL2RB, CD69, EBI3, SERGEF, CXCL5, NME8, IL4, MAP3K13, MARCO, CD3G, BARX2, PLA1A, LEF1, NTRK1, CXCR6, TCF7, MROH7, HOXA1, MS4A6A, BCL2A1, CSF3R, COL8A2, CXCR5, RPL10L, EFNA5, MXD1, CCL1, GZMK, CYP27B1, PADI4, KIR3DL2, ST3GAL6, IL26, GSTT1, P2RY10, S100A12, BIRC3, PLEKHF1, ST8SIA1, VPREB3, CD3E, MACF1, KIR2DL1, TEP1, CD28, LIME1, TEC, IL18R1, PGGHG, CD38, SMPD3, PLCH2, WNT7A, DUSP2, CD300A, GFI1, GNLY, CSF1, GASK1B, RSAD2, SPIB, TLR7, ZAP70, UBASH3A, CEMP1, CD86, SOCS1, LCK, FPR3, IL12RB2, IRF8, ALOX15, CD2, CDK6, CD244, ZBP1, STXBP6, IL3, CXCL11, TPSAB1, FPR2, CTLA4, KLRC4, MMP25, CCL20, CCND2, CASP5, IL21, SLCO5A1, TNFSF14, BACH2, KLRC3, HTR2B, CD1E, TRAT1, AIF1, PASK, CD1A, OSM, LAIR2, PKD2L2, SAMSN1, VNN1, CHI3L2, PDCD1, LILRA3, RRP12, HNMT, SPOCK2, MS4A1, PTGDR, RAB27B, HPGDS, GPR65, RGS13, PTGIR, P2RX5, CLIC2, CCL23, FCER1A, GAL3ST4, SLC12A8, CPA3, TNFRSF17, NCF2, CXCR2, BCL7A, SLAMF8, FES, SIT1, ZNF135, SELL, APOBEC3A, KLRB1, CDA, ABCB9, VNN2, BANK1, GPR25, BRSK2, CCL4, IL9, TREM2, VILL, CCR2, APOL3, GPR18, CHST15, INKA2, DAPK2, SH2D1A, ALOX5, CSF2, GZMH, SMPDL3B, MAP4K1, DHRS11, FLT3LG, CCR6, SKA1, IDO1, ADAMDEC1, CD70, KCNG2, CCL17, FCGR2B, CMKLR2, TXK, FRK, MMP12, PTPRG, ST6GALNAC4, TNIP3, CRISP3, C3AR1, SLC7A10, CLEC4A, MMP9, AZU1, TNFRSF11A, TOP6BL, UGT2B17, FRMD8, SLC12A1, UGT1A8, STEAP4, CDH12, RENBP, DCSTAMP, CHI3L1, CD209, LAG3, MNDA, CD22, PDE6C, RASA3, CD7, HRH1, SEC31B, MAP4K2, CD247, CCR3, CCR7, CST7, FCRL2, HCK, LHCGR, MAN1A1, CLEC7A, RALGPS2, KIRREL1, CEACAM3, PBXIP1, BST1, KLRD1, S1PR5, TNFRSF4, PAQR5, CD37, PSG2, FAM124B, CCL19, KCNA3, GPR183, GYPE, RYR1, KLRF1, MZB1, CCL14, CRTAM, CR2, BCL11B, PTPRCAP, NAALADL1, EPHA1, RIPOR2, GPR19, TTC38, CD79B, NCOR2, CD27, ICA1, PTGER2, NPIPB15, CFP, ACP5, IL17A, KLRG1, ASGR2, ADGRG3, FFAR2, CD80, CDHR1, SSX1, HSPA6, CCR10, P2RY14, BEND5, H2AC8, SIGLEC1, CCL22, HDC, FASLG, CEACAM8, KLRK1, MS4A3, NR4A3, TCL1A, LILRA2, REN, GPC4, DHX58, FAM174B, ASGR1, WNT5B, CRYBB1, HLA-DOB, PNOC, LAT, UPK3A, IL18RAP, ITK, PDCD1LG2, KIR2DS4, CA8, P2RX1, LY9, P2RY13, MEFV, REPS2, NOD2, EPB41, SP140, FCN1, RASSF4, CXCL9, TLR2, LAMP3, MAK, SIK1, CCDC102B, PRR5L, SIRPG, TBX21, FCER2, CCL18, ZNF165, SLC2A6, CAMP, DENND5B, CTSG, GGT5, CLEC2D, MYB, FBXL8, GZMB, IL5RA, IL12B, CREB5, CCL7, SCN9A, IL2RA, HK3, SPAG4, DPP4, TSHR, BPI, CMA1, ETS1, C1orf54, RASGRP2, EAF2, CD5, NKG7, CXCL13, KYNU, GPR171, PPBP, STAP1, CLC, ADAM28, C5AR2
